Paper: PMC7240857
Source: Rummagene, which extracts columns of genes from supplementary tables. Genes are given as human symbols even where the study used another organism, and not in the table's order.

Column: CTM2-10-137.nxml--Target_17
Caption: TAM was output as DB00675 (APRD00**1**)  Identification of direct targets of tamoxifen using DrugBankTarget symbolESR2ESR1MAPK8SHBGESRRGNR1I2KCNH2AREBPProtein group
Genes (9): AR, EBP, ESR1, ESR2, ESRRG, KCNH2, MAPK8, NR1I2, SHBG
